Paper: PMC4063524
Source: Rummagene, which extracts columns of genes from supplementary tables. Genes are given as human symbols even where the study used another organism, and not in the table's order.

Column: v1.xml-Table_I-Unnamed_0
Genes (12): CALCA CCL2 CCL5 IL10 IL13 IL17A IL2 IL3 IL4 IL5 IL6 IL9
